Gene lists read by software from the paper's tables and supplementary files (Rummagene). Names were converted to human gene symbols, whatever the organism studied; row order is not kept.

Genes (5): GPRC5A SPINK1 CHMP4C BEX1 ZNF280A
Column: 41467_2020_15995_MOESM4_ESM.xlsx-S6b-Unnamed_12; 41467_2020_15995_MOESM4_ESM.xlsx-S6b-Unnamed_20

Paper: PMC7184724
